Gene lists read by software from the paper's tables and supplementary files (Rummagene). Names were converted to human gene symbols, whatever the organism studied; row order is not kept.

Genes (29): AOC3, BDKRB1, C4A, CCN5, CHST8, CORO1A, CP, CXCL12, CXCL8, DHRS3, EFEMP1, FLT1, HEY1, HEYL, IGF1, IL16, IL1A, INHBA, OLR1, PRSS35, SEMA7A, SNED1, SOCS2, SST, THPO, TMEM158, TRH, VGF, WDR86
Column: ijms-19-00271.nxml--Gene
Caption: 29 genes were |log2FC| > 2 including 16 upregulated genes and 13 downregulated genes (**Table 3**)  Differential gene screening in proliferationHEYLINHBASSTOLR1HEY1FLT1IL1ATRHSOCS2VGFCXCL8SEMA7ACORO1ABDKRB1TMEM158DHRS3CPIGF1THPOEFEMP1WISP2CHST8WDR86PRSS35C4AIL16CXCL12SNED1AOC3

Genes (269): AASS, ABI3, ACACB, ACAT1, ACOT7, ACTC1, ADAM8, ADAMTS14, ADAMTS4, ADAMTS9, ADAMTSL4, ADGRG1, ADGRG2, ADM, AGO2, AHR, AIG1, ALDH1A1, ANKRD9, AOC3, AREG, ARID5A, ARID5B, ASAH1, ASF1B, ASPN, ATF5, AURKA, AURKB, BCAR1, BDKRB1, C1QTNF12, C1QTNF6, C2, C4A, CA12, CASP1, CBFA2T3, CCBE1, CCDC80, CCL5, CCN5, CCNA2, CCNB1, CCNB3, CCNF, CDA, CDC20, CDC25B, CDC50B, CDCA3, CDT1, CEBPA, CEMIP, CENPF, CENPT, CFAP300, CHRD, CHST11, CHST2, CHST4, CHST8, CIT, CKB, CLIP4, CLU, COL3A1, COL5A3, COL7A1, CORO1A, COTL1, CPXM1, CRABP2, CREB3L1, CRYAB, CSPG4, CXCL10, CXCL12, CXCL2, CXCL8, DAAM2, DAB2, DCN, DECR1, DHRS3, DIO2, DNAJB9, E2F1, ECM1, ECM2, EFEMP1, EFHD2, EGR1, EML1, ENO3, EPHA1, ESM1, ESPL1, ETS1, ETV1, ETV4, F3, FGF2, FGFR2, FHOD1, FJX1, FLT1, FOSL1, FSCN1, FXYD5, FZD7, GALNT16, GAS6, GEM, GGT5, GLIS1, GPM6B, GRIN3A, GTSE1, GUCY1B1, H2AX, HASPIN, HBEGF, HCLS1, HCN1, HES4, HEY1, HEYL, HMGA1, ICOSLG, IER3, IGF1, IGSF8, IL13RA1, IL16, IL18BP, IL1A, INCENP, INHBA, IQGAP3, ISLR, ITGB3, ITPRIP, JAG1, JARID2, KCNK12, KDM5B, KIF18B, KIF22, KIF2C, LAMA2, LCN2, LGALS3, LGI3, LIF, LIPG, LRIG1, LRRC32, LRRC8C, LUM, MCAM, MKI67, MMP1, MT1X, MXRA8, MYBL2, NCAPD2, NEFM, NES, NFKBIA, NFKBIE, NKAIN1, NOCT, NOVA1, NPR1, NSD2, NUAK1, OGN, PAPPA, PDE4B, PDGFA, PEAR1, PENK, PHF19, PHLDA2, PIM3, PKDCC, PKMYT1, PLAT, PLK1, PLK2, PLOD2, PMAIP1, PMEPA1, PNP, POLD1, PRSS35, PTGIS, PTN, PTX3, PXK, RANGAP1, REEP4, RENBP, RGMA, RHNO1, RHOU, RNASE4, RNF19B, RUNX1T1, SACK1D, SACK1G, SAMD11, SDC1, SELENOP, SEMA7A, SERPING1, SIX1, SLC1A3, SLC35E4, SLC6A17, SLC7A8, SMC4, SMTN, SNAI2, SNED1, SOCS1, SOCS2, SPP1, SPRY2, SSBP2, SST, SULF1, SVEP1, SYNPO2, TACC3, TBX3, TCF19, TCOF1, TFRC, TGFB1, TGFB3, TGM2, THBD, THBS2, TICAM1, TIMP1, TLR3, TM4SF1, TMEM119, TMEM158, TNFAIP3, TNFSF9, TNIP1, TNXB, TOP2A, TPST1, TRH, TRIM47, TUBB4B, TUBB6, UBE2C, VCAN, VEGFC, VGF, VWA5A, YPEL5, ZBED5, ZFAND2A
Column: ijms-19-00271-s001.xlsx-Table_S3-Associated_Gene_Name
Caption: Click here for additional data file

Genes (18): ACTC1, ALDH1A1, CCL5, CCNB1, CLU, DCN, FGF2, GAPDH, HES4, HEY1, HEYL, IGF1, JAG1, MYH6, SPP1, TFRC, TIMP1, VGF
Column: ijms-19-00271-s001.xlsx-Table_S12-Table_S12_Primer_sequence_of_DEGs_in_P-N1ICD_versus_P-Control_group
Caption: Click here for additional data file

Genes (5): ACTG2, CNN1, EGR1, GAPDH, HSPB7
Column: ijms-19-00271-s001.xlsx-Table_S13-Table_S13_Primer_sequence_of_DEGs_in_D-N1ICD_versus_D-Control_group
Caption: Click here for additional data file

Paper: PMC5796217
